Paper: PMC12420257
Source: Rummagene, which extracts columns of genes from supplementary tables. Genes are given as human symbols even where the study used another organism, and not in the table's order.

Column: Table1.xlsx-Sheet1-GeneSymbol
Genes (37): MYBL2 DNAJC12 KIF20A COL10A1 ASPN BIRC5 FOXA1 AGR2 EEF1A2 FOXM1 CA12 CEACAM6 TFF3 MUC1 PBK TOP2A METRN RAB31 CDK1 CCND1 ECM1 RACGAP1 CENPF UBE2C TSPAN1 CCNB2 CDC20 NAT1 CPE RRM2 CXCL9 AKR7A3 RARRES1 AURKA MMP11 ZNF552 MELK
